Paper: PMC9502852
Gene lists read by software from the paper's tables and supplementary files (Rummagene). Names were converted to human gene symbols, whatever the organism studied; row order is not kept.

Column: medicina-58-01238.nxml--Gene
Caption: and high adherence on the basis of the P-14 scale described in Section 2. **Table 4**  Interaction between the top-ranked microbiota-related SNPs and Mediterranean diet on plasma fasting glucose in the whole population 1IntergenicANAPC16KCNK12DTNBLDLRAD3CLCN3RTN4IP1DAPK1LOC105370213
Genes (7): ANAPC16, KCNK12, RTN4IP1, DAPK1, CLCN3, LDLRAD3, DTNB
